Gene lists read by software from the paper's tables and supplementary files (Rummagene). Names were converted to human gene symbols, whatever the organism studied; row order is not kept.

Genes (2245): AAMDC, AAMP, AANAT, AASDH, ABCA1, ABCC6, ABCD4, ABCG8, ABHD14B, ABHD17B, ABHD2, ABHD4, ABITRAM, ACAA2, ACAD10, ACADSB, ACD, ACIN1, ACKR2, ACO2, ACOT7, ACP2, ACR, ACSL6, ACSS2, ACTMAP, ACTN1, ACTRT3, ACVR2B, ADAM17, ADAM9, ADAMTS19, ADARB1, ADCY6, ADGRB3, ADGRE3, ADGRG4, ADPRH, ADPRM, AFAP1, AFDN, AFF2, AFMID, AGO3, AGPAT1, AGPAT5, AGPS, AHSA1, AIDA, AK9, AKAP8, AKIP1, AKR1C1, AKR7A2, ALDH5A1, ALDH6A1, ALDH9A1, ALG11, ALG12, ALG3, ALG8, ALKBH1, ALKBH3, ALKBH6, ALOX12B, AMDHD1, AMIGO2, AMN1, AMZ2, ANAPC10, ANAPC11, ANAPC13, ANAPC5, ANKHD1-EIF4EBP3, ANKIB1, ANKRD12, ANKRD13C, ANKRD18A, ANKRD24, ANKRD34A, ANKRD37, ANKRD44, ANKRD54, ANKS3, ANLN, ANO6, ANP32E, AP1AR, AP3M1, AP3S1, AP4E1, AP4M1, AP5M1, APBA1, APCDD1L, APLF, APP, APPBP2, APTX, AQP7, ARCN1, ARF4, ARFGEF1, ARFIP2, ARFRP1, ARHGAP11A, ARHGAP17, ARHGAP28, ARHGAP36, ARHGAP42, ARHGAP44, ARHGEF26, ARHGEF5, ARID1B, ARID4A, ARIH1, ARL3, ARL6IP6, ARMC12, ARPC4, ARPC4-TTLL3, ARPC5L, ARSK, ARV1, ARVCF, ASAH1, ASF1B, ASH1L, ASRGL1, ASTE1, ASXL3, ATAD2B, ATE1, ATF5, ATF7IP, ATG13, ATG2B, ATG9A, ATM, ATP10A, ATP11A, ATP11B, ATP13A4, ATP5F1A, ATP5F1C, ATP5MC3, ATP5ME, ATP5MG, ATP5MJ, ATP6V0D1, ATP6V1A, ATP6V1C1, ATP6V1D, ATP6V1F, ATP8B4, ATPAF2, ATXN2, ATXN2L, ATXN7, AUNIP, AUP1, AURKA, AVL9, AVPR1B, AZI2, AZIN2, BAALC, BAG6, BAGE5, BAIAP2, BANF1, BARD1, BBS12, BBS7, BBS9, BCAP29, BCAP31, BCAR3, BCCIP, BCKDHA, BCL10, BCL2L12, BCL2L13, BCL2L2, BCL7A, BCL9L, BFAR, BFSP1, BICD1, BICRAL, BIVM, BLM, BLOC1S1, BLOC1S6, BLTP3B, BLVRB, BMP2K, BMP8B, BMPR1A, BMPR1B, BNIP1, BOD1L1, BOLA1, BOLA3, BOP1, BORCS5, BPIFA3, BPIFB1, BRCA1, BRCC3, BRD7, BRD9, BRICD5, BRME1, BRMS1L, BSG, BTBD1, BTBD7, BTD, BTG1, BUD31, BZW2, C10orf67, C11orf68, C11orf71, C11orf98, C12orf60, C12orf75, C16orf46, C16orf54, C16orf86, C16orf95, C18orf54, C1orf174, C1orf21, C1orf50, C2, C21orf58, C2orf81, C2orf92, C3orf38, C5orf22, C5orf34, C5orf46, C5orf52, C5orf63, C6orf120, C6orf52, C9orf43, CA14, CA5A, CABP4, CABP7, CACNB4, CALHM2, CALR3, CAMSAP1, CAPN14, CAPN7, CAPRIN2, CAPSL, CAPZA3, CARD19, CARD8, CARHSP1, CARS2, CASKIN2, CATSPERH, CATSPERQ, CAV2, CAVIN2, CBARP, CBLL1, CBX3, CC2D2B, CCDC107, CCDC121, CCDC122, CCDC137, CCDC142, CCDC148, CCDC163, CCDC25, CCDC28A, CCDC43, CCDC59, CCDC77, CCDC87, CCDC90B, CCHCR1, CCL15, CCN2, CCND3, CCNDBP1, CCNK, CCNL2, CCNT2, CCPG1, CCT2, CCT5, CCT6B, CCT7, CD44, CD8B, CDC25B, CDC40, CDC45, CDCA3, CDCA5, CDCA8, CDHR3, CDIPT, CDK13, CDK4, CDKL3, CDKN2A, CDKN2C, CDNF, CEBPB, CEBPZ, CELF1, CENPH, CENPO, CENPP, CEP152, CEP44, CEP57, CEP72, CEP83, CEPT1, CETN3, CFAP100, CFAP119, CFAP276, CFAP68, CFAP95, CFAP96, CFDP1, CHCHD10, CHCHD7, CHD1L, CHDH, CHEK2, CHERP, CHMP1A, CHMP2B, CHMP5, CHORDC1, CHUK, CIAO1, CIAO2B, CIB1, CIDEB, CINP, CIP2A, CISD2, CISH, CKAP5, CLASP1, CLCNKA, CLDN16, CLEC1A, CLIC1, CLIP4, CLN3, CLOCK, CLPP, CLPTM1, CLSTN3, CLUH, CMPK2, CNGA4, CNOT11, CNOT2, CNST, CNTD1, CNTROB, COA4, COA5, COA8, COG4, COG7, COG8, COL18A1, COL4A3, COL4A5, COMMD1, COMT, COP1, COPB2, COPS2, COPS8, COPZ1, COQ4, COQ6, COQ9, CORO7, COX10, COX11, COX4I1, COXFA4, CPNE2, CPNE8, CPSF3, CPSF7, CPT1C, CPTP, CRAT, CREB1, CREB3, CREB3L2, CREM, CRIM1, CRIPT, CRLF1, CROT, CRY1, CS, CSAG3, CSE1L, CSNK1A1, CSRP2, CT47A1, CT47A10, CT47A12, CT47A2, CT47A4, CT47A8, CT47A9, CTAG1B, CTAG2, CTBP1, CTCF, CTDP1, CTNS, CTSD, CTSE, CTU2, CTXN2, CUEDC1, CUL1, CWC27, CXorf49B, CXorf58, CYB561D2, CYFIP2, CYP39A1, DACT3, DARS1, DARS2, DAW1, DBI, DBNDD1, DBX2, DCAF11, DCAF15, DCAF16, DCAF17, DCBLD1, DCBLD2, DCLRE1A, DCLRE1B, DCP1B, DCPH1, DCST2, DCTN5, DCUN1D2, DCXR, DDA1, DDHD1, DDIT4L, DDR1, DDT, DDX11, DDX19B, DDX20, DDX25, DDX31, DDX43, DDX49, DDX51, DDX54, DDX59, DEGS1, DEMA1, DENND2A, DEPDC4, DERL1, DERL2, DFFA, DFFB, DGCR2, DHFR2, DHRS1, DHX35, DHX38, DIAPH1, DIMT1, DIS3L, DMRTC2, DNAAF10, DNAAF5, DNAH8, DNAI4, DNAJB4, DNAJB5, DNAJC16, DNAJC17, DNAJC19, DNAJC24, DNAJC25, DNAJC25-GNG10, DNAJC27, DNAJC30, DNAJC5G, DNASE1L1, DOC2A, DOCK7, DOT1L, DPH6, DPP3, DPYSL4, DRAXIN, DRC10, DRC3, DSC2, DSE, DSEL, DSP, DST, DTL, DTWD1, DUOX1, DUOX2, DUSP8, DUT, DYNC1LI2, DYNLL1, DYNLL2, DYNLT2B, EARS2, EBF1, ECD, EDIL3, EDRF1, EEF1A1, EEF1B2, EEF2KMT, EFTUD2, EID2B, EIF2B1, EIF2B5, EIF3H, EIF3K, EIF4A2, EIF4E1B, EIF6, ELL3, ELMOD3, ELOC, ELOVL5, ELP2, ELP4, EMG1, EML4, EMSY, ENDOV, ENO1, ENO4, ENOPH1, ENPP3, ENPP4, ENTPD4, ENTPD5, ENY2, EOLA1, EPB41L4A, EPM2AIP1, EPN1, ERAL1, ERC1, ERCC6L2, ERCC8, ERH, ERI2, ERICH1, ERICH6, ERLEC1, ERLIN2, ERMAP, ERMARD, ERP29, ERRFI1, ESCO2, ESRRB, ETFDH, ETFRF1, ETNK1, ETV7, EVA1B, EWSR1, EXD1, EXD3, EXOC3, EXOSC3, EXOSC4, F8, FAAP20, FAAP24, FADS2, FAHD1, FAM111A, FAM117A, FAM133A, FAM13A, FAM174A, FAM187A, FAM217B, FAM227A, FAM229B, FANCL, FANCM, FANK1, FAS, FASTKD2, FBH1, FBN1, FBXL12, FBXL13, FBXL19, FBXL5, FBXO15, FBXO3, FBXO36, FBXO38, FBXO45, FBXO5, FBXW2, FBXW5, FBXW7, FCF1, FCHO2, FEM1A, FEM1B, FEN1, FERRY3, FGD6, FGF10, FGF11, FGF21, FKBP10, FKBP15, FKBP1B, FKBP6, FKTN, FLT1, FLVCR1, FLVCR2, FMNL3, FN1, FNDC1, FNDC3A, FNDC8, FNIP1, FOXA1, FOXA3, FOXC2, FOXI2, FOXJ1, FOXL2NB, FOXM1, FPGT, FPGT-TNNI3K, FRAT2, FREM3, FTH1, FTO, FXYD7, FZD4, FZD6, GABPB1, GABPB2, GABRB1, GAK, GALNS, GALNT4, GALNT7, GALNT8, GALNT9, GAPDH, GARIN5A, GATA3, GATD1, GATM, GBA2, GBX2, GCA, GCM2, GCSAM, GDAP1, GDF5, GDNF, GEMIN6, GFER, GFY, GGN, GGPS1, GGTLC1, GGTLC2, GID8, GIN1, GIPC2, GJD2, GKAP1, GLA, GLIPR1L1, GLIPR1L2, GLRA3, GLRX5, GMDS, GMEB2, GMFG, GNAO1, GNGT2, GNL1, GNPAT, GNS, GOLGA2, GOLGA4, GPANK1, GPC2, GPHRA, GPI, GPN3, GPR137C, GPR143, GPR155, GPR27, GPSM1, GRHL2, GRID2, GRK3, GRK4, GSK3B, GSTZ1, GTF2E1, GTF2F1, GTF2H1, GTF3C1, GTPBP2, GTPBP3, GTPBP8, GUF1, H2AC1, H2AC14, H2AC16, H2AC19, H2AC20, H2AC21, H2AC6, H2AC7, H2AC8, H2AZ2, H2BC11, H2BC12, H2BC13, H2BC17, H2BC26, H3-3A, H4C15, HACD2, HAGHL, HAL, HARS1, HAUS2, HAUS7, HAVCR2, HCCS, HCFC1, HCFC2, HCN3, HDAC4, HEATR5A, HEATR5B, HEATR6, HEBP1, HEBP2, HELQ, HES2, HEXA, HFE, HGS, HIGD2B, HINT2, HIPK1, HIRA, HK2, HLA-B, HLA-DMA, HLX, HMGCR, HMMR, HNRNPA1, HNRNPD, HNRNPM, HNRNPU, HNRNPUL2, HOMER3, HORMAD2, HOXA1, HOXA11, HOXA13, HOXA7, HOXC10, HOXC13, HOXD3, HPCAL4, HPS4, HSBP1, HSD11B1L, HSDL1, HSF2BP, HSPA1A, HSPB9, HSPBAP1, IBA57, ICA1, ICMT, ICOSLG, IDH1, IDH2, IDH3A, IDI1, IDUA, IFI27L1, IFT140, IFT25, IFT80, IGFL1, IGHMBP2, IGSF11, IK, IKBIP, IKBKB, IL10RB, IL5, ILF3, IMP4, ING4, INPP1, INSIG1, INTS13, INTS6, INTS9, INVS, IPO13, IPO9, IQCB1, IQCH, IRF2, IRGQ, IRS4, IRX2, ISG15, ITGA7, IZUMO3, IZUMO4, JDP2, JMJD6, JMJD7, JMJD7-PLA2G4B, JMY, JRKL, JUN, JUND, KANSL3, KANTR, KASH5, KAZALD1, KBTBD11, KBTBD6, KCND3, KCNJ2, KCNK15, KCTD13, KCTD16, KCTD19, KCTD20, KCTD9, KDM1B, KDM2B, KDM4D, KDSR, KIAA0753, KIAA1755, KIAA1958, KICS2, KIF15, KIF18A, KIF1C, KIF20A, KIF23, KIF24, KIF25, KIF26A, KIF4A, KIF5B, KITLG, KLC1, KLC3, KLF3, KLHL18, KLHL23, KLHL7, KMT2E, KMT5C, KPNA3, KPNB1, KRT72, KRTAP5-11, KTI12, KYAT1, L2HGDH, L3HYPDH, LACTB2, LAMTOR2, LANCL1, LATS1, LBX1, LBX2, LCMT2, LGALSL, LHX1, LIAS, LIF, LIG4, LIMS1, LINS1, LIPA, LIPT1, LLPH, LMAN1, LMBRD2, LMF1, LMF2, LMLN, LMX1B, LNPEP, LONP1, LPIN1, LPP, LRIG3, LRMDA, LRRC14, LRRC28, LRRC38, LRRC3B, LRRC40, LRRC45, LRRC46, LRRC49, LRRC56, LRRC63, LRRC73, LRRC74A, LRRC9, LRRK1, LRTOMT, LRWD1, LSM1, LSM7, LSS, LTAP1, LYPD5, LYPLAL1, LYRM1, LYRM4, LYRM7, LYSMD2, LYSMD3, LZIC, M6PR, MACO1, MAD2L1, MAEL, MAFG, MAGEA12, MAGEA2B, MAGI2, MAN2B1, MANEA, MAP1A, MAP2K7, MAP3K11, MAP3K13, MAP3K4, MAP7, MAPK7, MAPK8IP2, MARF1, MARVELD3, MAU2, MBD4, MBD6, MBOAT1, MBOAT7, MBTPS1, MCEE, MCHR2, MCM3AP, MCM4, MCM8, MCM9, MCMBP, MCPH1, MEA1, MED14, MED15, MED16, MED20, MED25, MED29, MED31, MED8, MEIS1, MESP1, METTL1, METTL14, METTL25B, METTL26, METTL4, MEX3A, MFAP3, MFF, MFSD8, MGAT2, MGAT4B, MGME1, MIB1, MIF4GD, MIP, MIPEP, MISFA, MITD1, MIX23, MLF1, MLLT6, MMAB, MMADHC, MMEL1, MMS22L, MMUT, MOAP1, MOCOS, MOCS2, MOCS3, MORC1, MORF4L1, MORF4L2, MORN2, MOSPD2, MPC1, MPDU1, MPG, MPLKIP, MPST, MRC2, MRE11, MRGPRG, MRPL11, MRPL27, MRPL32, MRPL36, MRPL41, MRPL43, MRPL49, MRPL51, MRPL54, MRPL9, MRPS11, MRPS12, MRPS16, MRPS18B, MRPS22, MRPS27, MRPS30, MRPS34, MRPS7, MRTO4, MSANTD2, MSH3, MSH5, MSI1, MSRA, MST1, MST1R, MSTO1, MT-ATP8, MT-CO1, MT-CO2, MT-CYB, MT-ND2, MT-ND6, MTA3, MTBP, MTCL3, MTHFD2, MTHFR, MTMR9, MTREX, MTRR, MTTP, MVB12A, MVD, MVP, MYCBPAP, MYH9, MYL12A, MYL12B, MYO1D, MYO1E, MYO3A, MYO9B, MZT1, MZT2A, N4BP1, NAA38, NACC1, NADSYN1, NAGPA, NAIF1, NAMPT, NANP, NAPRT, NARF, NAXD, NBEAL1, NBR1, NCALD, NCAPD3, NCBP2AS2, NCDN, NCSTN, NDFIP2, NDRG2, NDST1, NDUFA1, NDUFA11, NDUFA3, NDUFA6, NDUFA8, NDUFA9, NDUFAF5, NDUFAF6, NDUFAF8, NDUFB1, NDUFB11, NDUFB3, NDUFB5, NDUFB8, NECAP1, NECTIN1, NEDD8, NEDD8-MDP1, NEK1, NEK5, NEK9, NEMP1, NETO1, NETO2, NF1, NFE2L1, NFKBIB, NFKBID, NFYC, NHLRC3, NHSL1, NICOL1, NIF3L1, NIPAL1, NIPAL4, NIT1, NKAIN4, NKAPD1, NKX2-4, NKX2-6, NLGN2, NLN, NLRP4, NMBR, NMD3, NME7, NOL4, NOL7, NOL9, NOP10, NOP16, NOTCH1, NOVA1, NPC2, NPHP3, NPHS2, NPW, NPY1R, NPY2R, NR2E1, NRIP3, NSA2, NSDHL, NSL1, NSMCE1, NSUN6, NT5C3B, NTAQ1, NTHL1, NUCB2, NUDC, NUDT1, NUDT19, NUDT21, NUDT4, NUDT5, NUDT6, NUFIP1, NUP153, NUP188, NUP37, NUP43, NUP50, NUP58, NUP62CL, NUP93, OAZ1, ODAD1, ODAD2, ODAD4, ODC1, ODR4, OFD1, OGA, OGFOD3, OIP5, OLIG1, OPRL1, OPTN, OR2H1, OR2L13, ORC3, ORC4, ORMDL1, ORMDL2, ORMDL3, OSBP, OSER1, OSGEP, OSMR, OSTF1, OVOL2, OXCT1, OXNAD1, P4HA3, PABIR2, PABPC1L2A, PABPC1L2B, PABPC5, PAH, PAICS, PAN2, PANK1, PANO1, PAPSS2, PAQR9, PARD3, PARL, PARP10, PARP2, PARP3, PARP9, PATL1, PATL2, PAXBP1, PBK, PCCA, PCDH11Y, PCDHA5, PCDHAC2, PCED1A, PCGF2, PCID2, PCLAF, PCMTD1, PCNA, PCNX1, PCP2, PCSK7, PCYOX1L, PDCD11, PDCD4, PDE3B, PDGFA, PDHX, PDIA3, PDK4, PDSS1, PDZD7, PEAK1, PEBP1, PEG10, PEG3, PELI2, PEMT, PENK, PES1, PET100, PEX12, PEX26, PEX3, PFAS, PFKP, PFN1, PFN4, PGAM2, PGAP2, PGAP4, PGBD4, PGGT1B, PGM1, PGM2L1, PHB2, PHF10, PHF13, PHF7, PHOSPHO2, PHOX2B, PI4KA, PI4KB, PIBF1, PIDD1, PIGB, PIGL, PIGN, PIGP, PIH1D1, PIK3CA, PIK3R5, PITX1, PJVK, PKN2, PKNOX2, PLAA, PLAGL2, PLBD1, PLBD2, PLCD3, PLD3, PLEK, PLEKHA6, PLEKHA7, PLEKHA8, PLPP3, PLXNA4, PML, PMPCA, PMS2, PMVK, PNCK, PNISR, PNKP, PNMA2, PNN, PNPLA8, POC1B, POC1B-GALNT4, POFUT4, POGLUT1, POLD3, POLDIP2, POLDIP3, POLE, POLG, POLH, POLI, POLK, POLR1A, POLR1D, POLR1G, POLR2A, POLR2H, POLR2L, POLR3F, POP1, POPDC1, PORCN, POU5F2, PPFIA3, PPFIBP2, PPHLN1, PPIC, PPIL6, PPM1B, PPM1L, PPME1, PPP1R13B, PPP1R3B, PPP1R7, PPP2CA, PPP2R3B, PPP2R3C, PPP2R5B, PPP3CA, PPP4R1, PPWD1, PQBP1, PRAC1, PRAC2, PRAME, PRDM16, PRELID1, PREPL, PRIM1, PRIMPOL, PRKAB1, PRKAB2, PRKCSH, PRKCZ, PRKD3, PRKN, PRMT5, PRMT7, PRORP, PROSER3, PRP4K, PRPF38A, PRPF4, PRPF40B, PRR11, PRR15, PRRT1, PRSS54, PRTFDC1, PRUNE1, PSENEN, PSMA2, PSMB8, PSMC2, PSMD10, PSMD13, PSMD7, PSME3, PSME4, PSMG1, PSMG2, PSMG3, PSMG4, PSPH, PSTK, PTDSS1, PTEN, PTGES2, PTGES3L, PTGES3L-AARSD1, PTGFRN, PTGS2, PTOV1, PTPN13, PTPRD, PTPRT, PURA, PUS1, PUS7L, PVALEF, PYCR1, PYY, QKI, QPCTL, QRSL1, R3HDM2, RAB11FIP2, RAB19, RAB27A, RAB2A, RAB2B, RAB30, RAB33B, RAB39A, RAB4A, RAB5A, RAB5B, RAB5C, RAB6C, RABL2A, RABL6, RAD17, RALY, RAMAC, RANBP10, RAP2B, RAPGEF4, RARRES1, RASAL2, RASL12, RASSF4, RASSF7, RAVER1, RB1, RBFA, RBIS, RBM12B, RBM15, RBM18, RBM25, RBM3, RBM33, RBM46, RBM48, RBM7, RBM8A, RBMY1A1, RBMY1D, RBMY1E, RBPMS, RCAN2, RCHY1, RCSD1, RDH13, RECQL, REEP6, REL, RELL2, RER1, RETREG1, RETREG3, RFLNA, RFXANK, RGL1, RGPD4, RHOA, RHOQ, RHOT1, RHOV, RHPN1, RIBC2, RIC3, RIC8A, RIOK1, RLIG1, RMI1, RMND5A, RNASEH1, RND2, RNF10, RNF115, RNF126, RNF138, RNF149, RNF170, RNF185, RNF217, RNF31, RNF32, RNF41, RNFT2, RNMT, RNPS1, RO60, ROMO1, RPA1, RPAIN, RPAP2, RPAP3, RPL12, RPL18, RPL23A, RPL26L1, RPL36A, RPL36A-HNRNPH2, RPL6, RPL7A, RPLP0, RPP25, RPP38, RPRD1B, RPS18, RPS20, RPS21, RPS23, RPS25, RPS26, RPS27A, RPS28, RPS29, RPS6KA5, RPS6KB1, RPUSD1, RRAGA, RRAGC, RRP12, RRP8, RRS1, RSPH1, RSPH14, RSPRY1, RSRC1, RSRC2, RSRP1, RTCA, RTL5, RTP2, RUFY3, RUMY4, RUNX1, RUVBL1, RUVBL2, RWDD2A, RWDD4, RXRB, RYR3, S100A10, S100A13, S1PR1, SACK1H, SAGE1, SAMD15, SAMD4B, SAP18, SAP30BP, SAP30L, SARM1, SATB1, SBDS, SBNO1, SCAMP1, SCARB2, SCD, SCIN, SCLT1, SCP2, SCRN3, SDAD1, SDCCAG8, SDF2, SDF4, SDHA, SEC16A, SEC22C, SEC24A, SEC24B, SEC24C, SEC31A, SEC61B, SEC61G, SELENOO, SELENOT, SEMA5A, SEPSECS, SERAC1, SERINC1, SERPINI1, SESN1, SETD1A, SETD1B, SETD2, SETDB2, SEZ6L2, SF1, SF3A1, SF3A2, SF3A3, SF3B6, SFMBT2, SFTPC, SGSM2, SH2B1, SH2D5, SH2D6, SH3BGR, SH3BGRL, SH3GLB1, SH3TC2, SHARPIN, SHBG, SHC1, SHE, SHLD2, SHOC2, SIGMAR1, SIL1, SIPA1L3, SIRAL1, SIRPA, SIX3, SKA3, SKIC2, SLC10A5, SLC12A1, SLC12A5, SLC12A9, SLC19A2, SLC1A5, SLC20A1, SLC20A2, SLC22A4, SLC24A1, SLC25A11, SLC25A12, SLC25A21, SLC25A24, SLC25A32, SLC25A40, SLC25A46, SLC25A47, SLC27A3, SLC2A11, SLC30A6, SLC30A7, SLC35A4, SLC35A5, SLC35B1, SLC37A1, SLC38A12, SLC39A1, SLC3A2, SLC44A3, SLC47A2, SLC4A1AP, SLC51A, SLC5A5, SLC5A6, SLC60A2, SLC7A7, SLCO4A1, SLCO5A1, SLF1, SLF2, SLU7, SLX1A, SLX1B, SLX4, SLX9, SMARCAD1, SMARCAL1, SMC1A, SMC5, SMCHD1, SMG1, SMG5, SMG6, SMG7, SMIM11, SMIM15, SNCAIP, SND1, SNRNP25, SNRNP40, SNRPA1, SNRPD3, SNTG2, SNX1, SNX17, SNX29, SNX33, SNX8, SOCS4, SON, SORL1, SOWAHC, SOX8, SPACA5, SPACA6, SPACA9, SPAG5, SPAG7, SPATA1, SPATA17, SPATA3, SPATA32, SPATS1, SPCS2, SPG7, SPMIP5, SPNS2, SPOPL, SPRTN, SPTAN1, SQLE, SRD5A1, SRGAP2C, SRGAP3, SRMS, SRP14, SRP54, SRPRA, SRPX, SRRM2, SRSF1, SS18L1, SSNA1, SSU72, SSX2, SSX3, SSX4B, ST13, STAG1, STAM, STAP2, STARD4, STAT1, STK16, STK32C, STK36, STKLD1, STRAP, STRN4, STT3A, STX10, STX3, STX5, STX8, STXBP5, STYXL1, SUCLA2, SUGP2, SUGT1, SULT1A4, SULT6B1, SUPT5H, SURF1, SUV39H2, SVIP, SVOPL, SWSAP1, SYNGR4, SYNJ1, SYNRG, SYT11, SZRD1, TACC3, TADA2A, TAF1A, TAF1D, TAF6, TAF6L, TAF9, TAPBPL, TAPT1, TARBP2, TARS1, TAS2R40, TATDN1, TAX1BP3, TBC1D10B, TBC1D16, TBC1D21, TBC1D2B, TBC1D5, TBP, TBX5, TBXA2R, TBXAS1, TCEA2, TCF12, TCP1, TDG, TDP1, TDP2, TDRD6, TDRKH, TEAD2, TECPR1, TEDC2, TEFM, TEN1, TENT5D, TERF2IP, TESC, TEX14, TEX261, TEX28, TEX9, TFPI2, TFPT, TGFB1I1, TGFB2, TGS1, THAP12, THAP4, THAP5, THAP9, THBS3, THBS4, THEM6, THOC6, THTPA, THYN1, TIAM1, TICAM2, TIFA, TIGD1, TIGD7, TIMM29, TIMM8B, TIMM9, TIMMDC1, TIPIN, TK2, TLCD3B, TLN1, TLNRD1, TLR5, TLX1, TM4SF1, TM9SF2, TMA7, TMCC1, TMCO1, TMED1, TMED10, TMED2, TMED5, TMEM106C, TMEM109, TMEM121B, TMEM125, TMEM126B, TMEM138, TMEM14B, TMEM161B, TMEM165, TMEM167A, TMEM176A, TMEM182, TMEM192, TMEM198, TMEM200A, TMEM203, TMEM209, TMEM217, TMEM220, TMEM229B, TMEM231, TMEM234, TMEM238, TMEM252, TMEM266, TMEM267, TMEM38A, TMEM43, TMEM44, TMEM50A, TMEM53, TMEM59, TMEM60, TMEM63B, TMEM64, TMEM69, TMEM87A, TMEM95, TMEM9B, TMOD2, TMPO, TMTC3, TMUB2, TMX2, TMX3, TMX4, TNFAIP1, TNFAIP2, TNFRSF10B, TNFSF13, TNK2, TNKS, TNNC2, TOE1, TOLLIP, TOMM40, TOMM70, TOP3A, TOPBP1, TOR1AIP1, TOX, TP53RK, TPBGL, TPGS1, TPGS2, TPRA1, TPRX1, TRADD, TRAF6, TRAM2, TRAPPC3, TRAPPC6A, TREX1, TRIAP1, TRIL, TRIM11, TRIM25, TRIM35, TRIM39, TRIM46, TRIM5, TRIM65, TRIM74, TRIP10, TRMT112, TRMT13, TRMT1L, TRMT5, TRMT61A, TRNT1, TRPT1, TRPV1, TSC1, TSC22D3, TSHZ3, TSLIG1, TSN, TSNAX, TSPAN19, TSPY2, TSPY8, TSPYL1, TSPYL4, TSR3, TSSK3, TSSK6, TSTD2, TTC21A, TTC23L, TTC32, TTC5, TTC9, TTC9C, TTLL9, TUBA1C, TWF2, TWSG1, TXNDC12, TYMS, TYW3, UBA2, UBA6, UBE2B, UBE2D4, UBE2G2, UBE2I, UBE2M, UBE2Z, UBE3B, UBL7, UBN1, UBQLN1, UBR4, UBR7, UBTD1, UBXN10, UBXN11, UBXN6, UCHL3, UHRF1, UIMC1, ULK2, UNK, UPP2, UQCRC2, UQCRH, UQCRQ, URB1, URB2, UROD, USB1, USO1, USP16, USP2, USP21, USP27X, USP35, USP37, USP38, USP39, USP53, USP6NL, USPL1, UTP15, UTP18, UXT, VAMP8, VASH1, VCPIP1, VEGFB, VEZF1, VIRMA, VMP1, VPS11, VPS13B, VPS26C, VPS29, VPS33B, VPS35, VPS37A, VRK3, VSTM2B, VTI1A, VTN, VWA1, VWA3A, WAC, WAPL, WARS2, WASHC2C, WASHC5, WBP4, WDR20, WDR25, WDR3, WDR36, WDR4, WDR46, WDR5B, WDR62, WDR7, WDR77, WDR82, WDR89, WDR93, WFDC3, WNT9B, WRAP73, WRN, WSB1, WWC2, XBP1, XKR5, XPC, XRCC6, YAP1, YES1, YME1L1, YPEL3, YPEL4, ZACN, ZAR1L, ZBED8L, ZBTB10, ZBTB47, ZBTB49, ZC3H13, ZC3H3, ZC3H4, ZC3H7A, ZCCHC14, ZCCHC8, ZCWPW1, ZDHHC16, ZDHHC24, ZDHHC3, ZFAND1, ZFHX3, ZFP28, ZFP3, ZFP91, ZFTRAF1, ZFX, ZFY, ZFYVE21, ZFYVE28, ZGRF1, ZKSCAN2, ZMAT5, ZMPSTE24, ZMYND12, ZMYND15, ZNF106, ZNF132, ZNF142, ZNF143, ZNF174, ZNF189, ZNF19, ZNF207, ZNF214, ZNF225, ZNF230, ZNF25, ZNF260, ZNF276, ZNF277, ZNF304, ZNF341, ZNF382, ZNF407, ZNF408, ZNF41, ZNF416, ZNF425, ZNF436, ZNF449, ZNF460, ZNF470, ZNF497, ZNF514, ZNF526, ZNF528, ZNF536, ZNF558, ZNF561, ZNF567, ZNF582, ZNF585B, ZNF594, ZNF596, ZNF597, ZNF627, ZNF628, ZNF641, ZNF664, ZNF667, ZNF668, ZNF674, ZNF688, ZNF691, ZNF692, ZNF721, ZNF740, ZNF747, ZNF780A, ZNF790, ZNF793, ZNF8, ZNF81, ZNF829, ZNF835, ZNF84, ZNF850, ZNF891, ZNF98, ZNFX1, ZNHIT1, ZNRD2, ZRANB3, ZSCAN30, ZSWIM3, ZSWIM7, ZSWIM9, ZYX, ZZEF1
Column: peerj-07-7107-s005.xlsx-BG-gene_name2
Caption: 2007. Detailed information about all bidirectional and control gene pairs are listed in the **File S1**  List of bidirectional and control gene pairs  Click here for additional data file

Genes (544): ABCB6, ABCC10, ABCC4, ABHD11, ABR, ACADVL, ACO1, ACSM6, ADAMTSL4, ADORA1, AGPAT2, AIFM3, AIP, AKAP14, AKT1, AKTIP, ALDH3A1, ALKBH2, AMDHD2, AMPD3, ANGEL2, ANKRD40, APBB1, APBB2, APEH, APEX2, APRT, AQP6, ARFGAP2, ARG2, ARHGAP45, ARHGAP9, ARHGEF19, ARID3B, ARL6IP5, ARSF, ART1, ASH2L, ATAD3A, ATG4D, ATP2A1, ATP5PD, AVPR2, AXIN1, B3GALNT2, B3GAT3, B3GNT9, B4GALNT3, BAAT, BACC1, BAZ2A, BOC, BTBD10, BTBD17, BTBD18, C19orf33, C1QL3, C1QTNF4, C1orf122, C22orf23, C6orf136, CA9, CACNA1H, CACNB3, CALML6, CALU, CAP1, CAPNS1, CASQ1, CBL, CCDC150, CCDC178, CCL23, CCL27, CCNA2, CCZ1, CDCA4, CDIP1, CDK10, CDKN1B, CDON, CDPF1, CEACAM18, CEBPD, CERS1, CHAF1A, CHD5, CHPF2, CHRNE, CHTF8, CIMAP3, CIMIP2B, CLASRP, CLDN6, CLIC3, CMTM4, CMTR1, CNKSR2, CNNM4, CNOT3, CNPY2, CNTRL, COL6A6, COLQ, COMP, CORIN, CORO1B, CORO6, CORO7-PAM16, CPAMD8, CPSF4L, CRADD, CRELD1, CRH, CRNKL1, CRYBA2, CSDC2, CSRNP2, CTF1, CTSA, CTSZ, CUEDC2, CUTA, CXADR, CXorf65, CYP2D7, DALRD3, DDAH2, DDOST, DDX17, DDX39A, DEFB119, DENND1A, DENND1C, DKC1, DMAP1, DNAH11, DNAH7, DNAI1, DNALI1, DOK4, DPCD, DPH1, DPYSL5, DQX1, DRC1, DRC12, DRG2, DTNBP1, DTX4, DUS1L, DVL1, ECHDC1, ECI1, ECSCR, EEIG1, EGLN2, EIF3G, EIF5A, EIF5B, ELP5, EMC3, EMC9, EMILIN3, EPB41, EPHB6, EPHX1, EPX, ERN2, EVL, EVPLL, EXTL1, EZH1, EZR, FAM131C, FASTK, FGD1, FIBP, FKBP8, FLACC1, FOSL1, FPGS, FREY1, FTSJ3, FZD5, GALC, GAREM2, GAS2L2, GDF1, GDF11, GFM1, GHRL, GINM1, GINS1, GINS2, GIT1, GLB1L2, GNB1L, GNB2, GNL3, GNPNAT1, GPHRB, GPR37L1, GPRIN1, GPX3, GPX4, GRHL1, GRIP1, GRN, GRTP1, GTF3A, H1-1, H2AX, H4C14, HABP2, HBP1, HCN2, HDAC5, HIRIP3, HJURP, HK3, HLF, HMGXB3, HOXA2, HOXB13, HOXD9, HSD3B7, HSP90AB1, HSPA12B, HSPA4L, IARS2, IDH3G, IFT38, IGFLR1, IL24, IL34, ILF2, INKA1, INPP5J, INPPL1, IPO4, IRF7, ISYNA1, ITGA4, JPH4, KCNG2, KCNJ9, KCNK7, KDM1A, KEL, KIFC3, KLHDC7B, KLHL30, KLHL35, KLHL40, KLK10, KRI1, KRT78, LAGE3, LAMA5, LAMB3, LAPTM4B, LARP1, LCK, LDHD, LEPROTL1, LGALS2, LHFPL5, LHPP, LIMS2, LLGL1, LRIT2, LRP3, LRRC26, LRRC53, LRRN2, LSMEM2, LST1, LTBP3, LTK, LY6G6C, LYL1, LYPLA2, LYSMD1, M1AP, MAFK, MAGED1, MAP1LC3A, MAP3K10, MAP4, MAPK8IP3, MARCKSL1, MARK2, MASP2, MCMDC2, MCUB, MEF2A, MEIOSIN, MEST, MFSD12, MGST3, MKRN2, MLX, MMP19, MMP23B, MMP3, MRGPRF, MRPL37, MRPL4, MRPS14, MSI2, MSLN, MTG1, MUC6, MYH7B, MYOZ1, NAALADL1, NANOS1, NAXE, NCAPH2, NDUFB10, NDUFC2, NEK6, NFATC3, NFKB2, NKIRAS1, NKIRAS2, NKX6-2, NLRP9, NOC3L, NOL3, NPAS1, NPIPA5, NPIPB4, NPIPB5, NPTN, NRGN, NTN1, NUDT17, NUDT7, NUMB, OPN1LW, OPN1MW, OR4K13, ORM2, OSBPL1A, OST4, P2RX6, PAK6, PAQR6, PCBP4, PCDHB9, PCNX2, PCSK1N, PEX39, PEX6, PHACTR1, PHAX, PHF21A, PHKG1, PI4K2A, PIK3CD, PIMREG, PITPNM2, PITX3, PKMYT1, PLCB2, PLCB3, PLD4, PLEKHG6, PLEKHH3, PLEKHN1, PLK3, PLP2, PLPPR3, PNMT, POGZ, POLD2, POLR2I, POMT1, PPP1R11, PPP1R3E, PPP4C, PPP6R2, PREB, PRICKLE4, PRKRIP1, PRR7, PRSS8, PSAP, PSPN, PTGER1, PTPRCAP, PTRH1, PYM1, R3HCC1, RAB40A, RAB5IF, RAD23A, RAD9A, RASA1, RASAL1, RASL10A, RAVER2, RBBP9, RBFOX3, RBM6, REEP1, REPS1, RGS11, RHOC, RIMBP3C, RIPOR3, RMDN2, RNF112, RPS13, RPS27, RPS6, RPS6KL1, RPTOR, RRP36, RTN3, RTN4, S100A6, S1PR3, SAMD11, SAPCD1, SCNN1D, SCRIB, SDCBP, SDCBP2, SERPINA10, SFI1, SGSM3, SH3D19, SHFL, SHMT2, SIGIRR, SIM2, SIMC1, SIX1, SLA2, SLC12A6, SLC22A31, SLC25A13, SLC25A39, SLC25A51, SLC26A2, SLC2A4, SLC2A4RG, SLC2A6, SLC39A5, SLC48A1, SLC66A3, SLC6A14, SLC6A6, SLC6A9, SLC9A7, SLX4IP, SMARCB1, SMARCD2, SMARCD3, SMTN, SMURF2, SNRPG, SPDYA, SPRYD3, SPSB2, SPTBN5, STAB1, SULF2, SULT1A3, SUPT20H, SYCN, SYDE1, SYN1, TADA1, TADA2B, TAF9B, TCFL5, TECR, TFG, TIAM2, TIGD5, TIMM13, TLE5, TMEM120A, TMEM150B, TMEM255A, TMEM86A, TMOD4, TNXB, TOGARAM2, TOP2B, TOR2A, TPK1, TPM4, TREH, TREML4, TREX1, TRMT2A, TRNAU1AP, TROAP, TRPM5, TSLIG3B, TSLIG3C, TUBB2A, TUBB4B, TUBB8, TXNDC5, UBE2E3, UCN, UFSP1, UGT2B4, URM1, USP42, USP49, VASP, VCF2, VGF, VILL, VPS54, VPS72, WASHC3, WBP1, WBP2NL, WSB2, WWOX, XPOT, XYLT2, YARS1, YIF1B, ZBTB39, ZFP30, ZFP36, ZFP57, ZFYVE9, ZNF14, ZNF335, ZNF578, ZNF699, ZNF709, ZNF821, ZSWIM8
Column: peerj-07-7107-s005.xlsx-CG1-gene_name1
Caption: 2007. Detailed information about all bidirectional and control gene pairs are listed in the **File S1**  List of bidirectional and control gene pairs  Click here for additional data file

Paper: PMC6585903 (part 2 of 3)
